Paper: PMC10879491
Source: Rummagene, which extracts columns of genes from supplementary tables. Genes are given as human symbols even where the study used another organism, and not in the table's order.

Column: 41413_2023_311_MOESM3_ESM.xlsx-Table_S3-Supplementary_Table_3_List_of_genes_with_significant_changes_pre-_versus_post-denosumab_treatment_in_human_bone_samples; 41413_2023_311_MOESM3_ESM.xlsx-Table_S3-Unnamed_9
Genes (1150): HIPK4, TENM3, GAS6, TMEM91, NPW, FOXC1, TRIM63, RAB3C, CHPF2, CHST6, GPIHBP1, SCN1B, SNX32, AURKB, ANO6, CDNF, KAT2A, HSPA13, ATP6V1A, FAM171A2, TRPS1, NFE2, ZWILCH, XPR1, ORC1, GNPTAB, GXYLT2, ZDHHC9, NOTUM, DOC2B, BLVRB, PPP1R3C, TOX2, LMCD1, CENPA, SYNM, ADAMTS15, PCLAF, FGF23, F5, ROBO2, ECRG4, ADAMTS2, CLEC14A, SMAD7, SLC30A2, CD24, LKAAEAR1, SYNPO2, AKR1C2, CEACAM3, SMPX, ZNF469, HRH4, GPT, COL9A2, TFCP2L1, NKX3-2, PDLIM1, CLDN5, PYCR1, TNFSF15, ZWINT, MYOM1, TRH, CREG2, RASL11A, PRIMA1, CLEC4A, ME1, TRIM74, NR1H3, FRY, GRP, MIA3, FHL1, EPAS1, S100A3, FRRS1, SRC, WSCD1, HELLS, EGFL6, PARP10, LILRB4, EML4, RAB38, SEMA3D, CASZ1, ADAMTS3, TNFRSF11A, ADGRG3, LMOD3, PTGFRN, MTARC2, CNGA1, HAS2, ECH1, DPY19L3, ARHGEF15, SLC6A16, C17orf114, EGF, COL2A1, SP6, MYH7B, AP3B1, KRT23, CPZ, TPSAB1, PPM1E, MAD2L1, ST8SIA2, THBS2, FUCA2, MAP3K11, DAPK2, CBX7, GNG11, TPO, TUBG2, PPM1J, TUBB6, SCD, BCL6, RNF144A, DBNDD1, CSF1R, IL18RAP, LMOD1, MND1, CCDC88A, MAPRE3, DNAJC22, GPR27, CDCP1, ADAMTSL4, BMP1, MIB1, HMGB3, GPX3, JPH2, CDCA8, TCEA3, SELENOI, SURF4, CFD, ZFP36L2, GPRASP1, DHCR24, CFL2, CENPW, SLPI, DPY19L1, PRORP, GPSM2, ALG10B, FPR1, BCAT1, ENO3, JSRP1, HMCN2, CDYL2, RUFY4, GM2A, SBDS, THOP1, DTNA, PEAK3, TMEM132A, NIPA1, ECT2, MARCKSL1, MYBL2, ITGB1BP2, SPAG5, ESPL1, SCNN1B, MGAT5, PLEKHH3, NRN1, MYORG, UBE2C, NXPH3, BCL11A, INHBA, CTHRC1, MYZAP, PTPRU, DGKI, ST3GAL6, SV2C, AKR1C3, DHRS3, PLOD2, MMP25, NUF2, MCM4, PSD3, SLC26A7, VASH1, LAMB1, CORIN, CDC25A, LRRC69, COL6A3, NOP53, STUM, DPP3, TRAF3, SLC25A34, TNNC2, NGFR, BIN1, GOLGA3, SEC24A, KIF18B, FSTL1, CDK5, MYOCD, MYO3A, LACC1, SIGLEC15, CDCA5, SLC17A9, ARSI, PRSS35, RAD23A, WWC1, MMP9, SLC9A2, CD34, SLC12A8, MT1G, PLCH2, EFHD1, BPNT2, RBFOX1, ULBP2, COL26A1, SORCS2, PGM3, PHLDB2, MMRN2, TM4SF19, CDK2AP1, MESP1, ACLY, VSIR, LOXL2, LGI4, MID1, HEATR5A, EBF3, ACBD4, KLHL41, MAPK6, PIGK, COL11A1, SAPCD2, CDC50A, ADAM12, RAD54L, A4GALT, DLGAP5, SLC5A5, ARHGAP42, GRIN3B, COL24A1, SUCO, FOSL2, ITIH5, BIRC3, PNOC, CKAP4, ADSS1, B4GALNT4, LPAR3, PECAM1, SPARC, NAV3, GFPT1, CA2, MKNK2, IGSF21, OGN, CRACR2B, CCNB1, MPZL1, NDRG2, PLAAT3, TXNDC5, PI16, DOCK4, SORCS3, ITGB4, P3H1, HSPA1B, ARFGEF2, TMEM132E, PACC1, SPARCL1, GPD1L, SCIN, ACSF2, ANOS1, MSR1, NRIP3, ADCY4, ADPRHL1, PCK1, TMX1, NTRK1, E2F7, TNFRSF9, NMB, NHLRC3, TMT1A, NEDD9, PDXK, PBK, NEK2, CCN5, INTU, MYL11, RERGL, MTHFD1L, MMP23B, PNMA2, HMMR, GIMAP4, PRR11, AMY2B, TNNT3, MYRIP, FNDC3B, TMEM45A, NFATC1, IARS1, PLA2G6, COL1A2, CARD10, MT-ND1, ZNF524, CEMIP2, SLC2A4, H2BC15, WIPF3, PRRX1, MAGEL2, HNRNPAB, HMCN1, CNTNAP3, SLC2A10, ALDH18A1, ARF4, COL12A1, COG6, SMPD3, RXRG, NBEAL1, VAMP2, NUS1, TMEM92, SYT12, SLC13A5, C4orf54, RAPSN, KIF20A, PDIA4, KLF16, ANO5, GPAT3, TINAGL1, RORC, SNTB1, ADAMTS14, GPNMB, SCARA5, TPD52L1, EZH1, NPR1, COL5A1, CYP1B1, HLA-E, TESC, RAB3IL1, RAB27B, KIF11, NPTX2, COL4A1, UHRF1, B4GALNT3, PRR7, FAM110A, CYGB, IDO1, IL31RA, ZNF703, BMP6, DYRK4, SULF2, SEMA3G, MLC1, PKP2, FN1, PPIC, DIRAS2, ADAMTS5, ISYNA1, SLC25A27, HIF1A, EPOP, ADH1C, MAP3K7, GDF11, ACD, CRYAB, FAM111B, AGTR1, OSTC, NID2, HRCT1, MYH7, FKBP7, NTRK2, PLD1, TIMP3, CREB3L1, ITGA7, STYXL2, RARRES2, HEXD, SSH3, UGP2, MINAR1, LRP12, CNBP, CTPS1, ENTPD7, PALMD, DYRK3, NPY1R, SPATA22, FER1L6, PITX3, SLC39A7, ENTPD4, MGLL, CUTC, ATP1B3, SHCBP1, SPINT1, PARPBP, PPCDC, DEPP1, RRAD, TMTC3, DIAPH3, COL5A2, CACNB1, ANGPTL4, ACACB, CDK18, COL1A1, JUP, SHTN1, RARS2, PPP1R1A, ABCC4, SPESP1, MYL2, EPHX1, INHBB, CCN4, ADAMTSL2, EXOC6, SOX7, NR1D1, CPAMD8, IL1RN, DDX51, PBXIP1, ECHDC2, DENND2A, P3H4, SLC39A6, IL33, PIF1, GIMAP6, MYO15B, NFIB, CDH23, MT-ATP6, PRRC1, CLSPN, BEST1, TCF12, TSPAN7, PPP1R16B, ARHGEF10L, MELK, AMIGO1, RRBP1, COPB1, FOXO6, OLFML1, GYPE, SH3GL2, C3orf80, EEF1A2, NAV2, HIC1, KNL1, PIEZO2, PDLIM3, IFITM3, PLAAT4, ERFE, HRC, FEZ2, HJURP, TSPYL2, IGFBP6, PDK4, DCSTAMP, JUNB, DSG2, ABL2, HAS1, RAPH1, MYO7A, GJB2, LRIG1, LRRC17, LHFPL2, ENO1, SYNPO, STBD1, THY1, LMAN1, CACNA1G, LILRA5, CTSK, BRCA2, IGFBP5, CSTB, F2R, PLA2G5, C17orf113, DDAH2, STOM, FAM47E, AGAP1, MT-ND3, NIPA2, MACROD1, CENPE, NRGN, BTG2, TNFSF11, PYGM, SOD3, CDC42EP4, GNL3, ABTB1, MEOX1, ESYT3, ORC6, KLF15, EXOC3L2, BCAM, ARHGAP28, PTGFR, MT2A, CADM3, STX11, SLC22A1, ACSS2, PIGN, SPIN2A, ITGA4, IQGAP3, BIRC5, EVPL, DIPK1A, PAEP, TROAP, TRNP1, FIBCD1, LEF1, ABCA13, GRN, KIRREL2, HPN, GOLT1B, CXCL13, TTYH3, SHMT2, UPK3A, ZBTB16, FOLR3, HSPB1, ESAM, NCAPG, H3C10, STT3A, IZUMO4, ILKAP, KIF4A, MAMDC2, RPN2, LRRC2, PTCH1, MYCL, ADAMTS12, ATRN, PRRT2, TRIQK, MT-CYB, SSR1, CDH2, TMEM181, RAB17, PPM1H, CAV1, CASQ2, FRAS1, CNTN4, FZD4, NCAM1, EPSTI1, FOXM1, FGFR2, DEPDC1, CLEC4G, PPIL1, TM4SF1, DES, ANXA8L1, FFAR2, MARCO, WDR72, HBA1, RARS1, SPC24, EOGT, MAP3K7CL, KDELR3, CHCHD10, LAMP5, TMEM120A, ALDH1L2, ATP1A2, TREM2, MYBPC2, TBX15, MYH11, TNXB, OGFR, ARRDC2, CDC20, MELTF, P2RX5, FZD1, CYP4F12, AOC3, SOST, TNNI1, EGFL7, SLC25A45, POFUT4, TFAP2C, CMKLR2, LRG1, FTCDNL1, LBH, MYL6B, SLC25A5, GNS, RPL22L1, PDLIM2, CD109, GADD45G, HBA2, ME3, ATP10D, TMEM200A, TIGD3, ADRA2C, RHOU, HCAR3, MYOZ1, UPP1, EXT2, DNASE1L3, OSMR, TRAM2, CSMD2, CA4, MT-ND2, MKI67, SLCO5A1, TPX2, RASSF9, MRPL19, IFITM2, TOP2A, HMGCLL1, ROR1, NHERF2, CRHBP, ATP6V1H, PPP1R13L, OBSCN, MFAP2, POLR3D, TUBA4A, CHSY3, C2orf69, P4HA2, ELL2, NCAM2, FBN1, CHN1, SOX18, SCN4A, ULBP3, IGFBP2, OPTN, PLEK2, PDK3, H3-3B, DNM1, GALNT14, IFI27, UBXN1, YIPF5, OXCT1, BMAL2, KCNA7, SLC35B4, RRM2, ITGA2, C7, CERCAM, UBE2K, COL4A5, SRPX, PAIP2B, BGLAP, NXT2, AURKA, MFHAS1, FKBP14, CENPT, C2CD4B, LYVE1, PGM5, HAL, RBM24, ADGRG1, TFRC, S1PR3, GPX8, HTRA3, DHFR, KCNMB4, CNKSR1, DBP, C6orf141, ATP6V1C2, CDK6, PI15, TGFBI, TIMP4, CAVIN2, GMFG, FOLH1, TCEA2, SELENOW, ESCO2, PLCXD3, FANCA, RBP7, MAN2B1, BUB1B, NEDD4, NPDC1, ADAMTS18, TM9SF2, CGREF1, RGS6, TMED2, SLC2A4RG, PANX3, TSC22D3, GLT1D1, ATP13A3, CAMSAP2, FNDC10, DLL1, HSPA1A, TP53I11, FAP, ST8SIA1, GLRA3, APCDD1, MMP28, GAL, SVEP1, KIFC1, BUB1, SOX4, KIF14, IHH, AIF1L, LAMP3, GTF2I, GPR150, FIGNL2, MFAP3L, CLIC5, POLQ, BTNL9, ITGA11, GRM6, LRRC15, KIAA1586, LMO1, DIPK2B, PCIF1, MBTPS2, IFIT3, EGR2, PLAT, SGMS2, CORO6, TAFA5, ENTREP1, PHYH, CCL14, FBLN2, CNR2, ANLN, RNASE1, CRABP2, GALNT1, EIF2AK3, PTTG1, HTRA1, APOL3, FKBP11, AVPR2, DTX4, PMAIP1, NUDT10, C1QTNF6, MYO6, SMDT1, GLB1, NDC80, TAMALIN, TULP4, MYO10, CENPF, CLDN23, QPCT, CEP55, ITGAV, CADM1, SNAP25, ZDHHC20, LRRC38, ST3GAL4, GNB4, AKR1C1, SEC24D, PNPLA2, RAMP2, ACBD3, DIPK1B, PI4K2A, SERINC5, GOLM1, TMEM263, SOX17, SDR39U1, COQ10A, ASPM, TMED9, LHX6, FAM20A, OAT, LRCOL1, PPP1R14A, P4HA3, CKAP2L, CALCR, MAN2A1, CAV2, ERMN, TSPAN8, DHX32, ATP6V0D2, SLC18B1, ITGB1, PLA1A, DIPK1C, SRPX2, TTC32, RASIP1, DLX6, KDELR2, CEBPA, PLEKHA6, ID2, CACNA2D3, SKA3, COQ8A, P2RY2, PLN, TPGS2, PPBP, TNS2, TMEM158, FBXO44, MSS51, TRAM1, GCOM1, SPRING1, LCORL, CD84, FAM114A1, SLC38A5, GIMAP7, CRYGN, SSR3, THYN1, CDH5, FRMD3, SLC9A7, OPA1, FAM107A, TTC3, SIPA1L2, STRIT1, ANKRD29, SRPRB, PLIN5, TFF3, TTC39A, CEMIP, SLC30A6, ZBTB48, KPNA2, SUN1, COPA, LRRC59, SPCS3, KLF2, SLC37A2, PTPRR, COLEC12, DSCAML1, GSTM5, CCNB2, MYOZ2, PDE2A, FLG, SNCG, RIMBP2, RCOR2, SLC25A12, KIF23, PRR33, WIF1, VCAN, SLC7A10, POSTN, EHD3, FZD8, FYRD1, EGLN3, SIX1, ZNF474, ROBO4, CHM, PTX3, INMT, UGGT2, KANK3, MLPH, ARSB, PMM2, MEOX2, RCC2, ARVCF, CEBPD, HIF3A, RHBDL2, ITGA3, GPR137B, SPTA1, THBS4, FABP3, SLC9B2, MYH1, TPSB2, PTPRN, SEC23A, ARHGAP11A, FABP4, SHANK2, SDS, LAMA1, IMPA2, SLC8A3, IGSF10, GNG4, GPRC5D, IFIT2, TEF, TXNIP, CKAP2, IL1R1, SLC35B3, CTXN1, CLEC5A, XPNPEP2, GTSE1, TRDN, NEURL1, SLC25A42, PHF1, RAPGEF3, AHR, OSTM1, COL16A1, MAGED1, AGT, FBN2, PRTG, ARSJ, DSTYK, E2F1, DMPK, ARMH4, ID4, RASA4, CDK1, ZFP36, NT5C3A, TMEM167A, NECTIN4, BMP8A, C19orf38, GMFB, TTK, IGSF3, PAPSS2, SLN, NPHS1, IL17D, ATP6V1B2, NT5DC2, PLAC9, EMCN, CALU, TCAP, CNR1, ABLIM3, CD300LG, MPIG6B, ACKR1, RORA, SRPK3, ENPP5, AQP1, KBTBD12, FADS3, LRRC20, TMEM178B, SH3PXD2B, SLC36A4, COPB2, MCM10, ADAM9, PKIB, SYT7, LDHD, ACP5, CKB, GALNT5, GFPT2, DIRAS1, RAMP3, TK1, PLA2G4F, CKM, PTGS2, DEUP1, MAPK3, PER1, TMEM106B, EGR1, RDH11, TMEM88, RGS10, LOX, GALNT6, HSD3B7, CACNG4, VIPR1, CLASRP, DPP4, ENTREP2, FGFR3, FRZB, PLA2G7, VWF, KLRD1, CDCA7, P4HB, USHBP1, SLC9B1, VEGFC, ANKRD23, NOG, MMP14, ECM1, MYBPC1, TXLNB, GAS2L3, SLC30A5, TRIP10, LIMS2, FHL3, SERPINH1, CENPM, RAD51, FAM110D, PTPN4, ISLR2, CDT1, DMAP1, SEMA3A, SLC31A1, PRKCQ, HBB

Column: 41413_2023_311_MOESM3_ESM.xlsx-Table_S3-Unnamed_1
Genes (1145): FPR1, CDCP1, TNFSF11, PCIF1, GRM6, TFCP2L1, NTRK2, DYRK4, DCSTAMP, FIBCD1, TRAM1, H3-3B, MIB1, TCAP, AIF1L, CDYL2, COG6, MTHFD1L, COL4A5, ASPM, MFHAS1, TINAGL1, ALDH1L2, SHCBP1, ANOS1, SSH3, MYRIP, CPAMD8, MND1, PDXK, TXNDC5, TMEM45A, IQGAP3, F5, KIRREL2, TAMALIN, SYT12, ABCC4, RNASE1, CREG2, DIPK2B, PPM1J, TOP2A, PDK4, KLRD1, MLPH, IFITM2, MYCL, VWF, AMIGO1, PMM2, UPP1, NXT2, PER1, SLC30A6, DPP3, BUB1, ECT2, SLC6A16, LAMA1, ZNF524, SMDT1, C7, EGFL6, OPTN, E2F1, RRM2, RARRES2, HIF3A, PAEP, GMFB, GTF2I, KLF2, PNPLA2, LDHD, TMED9, HRC, SLC2A4RG, SNCG, PLIN5, GPD1L, PI4K2A, TM4SF19, PTPN4, FABP3, ACSF2, ENPP5, STT3A, ITGA11, LIMS2, GFPT2, AHR, TBX15, CDNF, MESP1, ANO6, EIF2AK3, ISLR2, BEST1, EBF3, TEF, ENTPD7, C6orf141, HTRA1, CA2, DNM1, GOLM1, ESYT3, PARP10, ECRG4, ALG10B, MYL11, MYO7A, GXYLT2, RASL11A, TUBA4A, CALCR, AKR1C1, RASSF9, RGS6, POSTN, CMKLR2, OGFR, NEURL1, ZBTB48, DPP4, IL1RN, ARSJ, FHL3, PEAK3, PLAAT3, NAV2, AGTR1, TNNI1, ANO5, SSR1, MAP3K7, KIF11, RBM24, B4GALNT4, ECM1, EGF, LCORL, GRIN3B, SLC35B3, TMED2, DSTYK, RAPSN, ADAMTS14, GPRASP1, LILRA5, SELENOI, CENPM, CDK2AP1, PLAAT4, TMEM91, FRZB, P2RX5, PYCR1, STYXL2, MARCO, STBD1, CDCA7, PDE2A, PRKCQ, PRRC1, EOGT, ZNF474, LEF1, NPDC1, ADGRG3, THYN1, TMEM200A, HSPA13, SLC35B4, ALDH18A1, SRPX, NUF2, ECHDC2, CDH5, ECH1, HMCN2, SDR39U1, MPZL1, SIGLEC15, FRMD3, FBN1, PRR33, TENM3, UBE2K, RAPH1, TRIM63, LRP12, VSIR, NCAM2, GIMAP7, DHRS3, TTYH3, TNFRSF11A, SLC9A2, STUM, JUNB, FAP, GAL, IDO1, RORA, FAM114A1, PBXIP1, KCNA7, MYOM1, ITGA4, CNGA1, RASIP1, ATP6V1A, DIAPH3, HSPA1B, FABP4, DIRAS2, MSR1, S1PR3, MMRN2, PTGS2, FAM171A2, MMP25, ME3, SPAG5, MFAP3L, LRIG1, KDELR3, VIPR1, TMEM178B, TPSB2, FAM110D, LAMB1, KIF4A, SLC25A12, POLR3D, LAMP5, UGGT2, NID2, AQP1, COQ8A, GNG4, BCL6, OXCT1, ITIH5, TMEM132A, ELL2, LPAR3, ENTPD4, CREB3L1, KIFC1, PMAIP1, BIN1, ITGB1BP2, NBEAL1, CXCL13, CRYAB, CHSY3, SH3GL2, COPB1, C1QTNF6, COL11A1, TTC39A, MYL6B, MYL2, PRRX1, COL16A1, MAP3K11, KLF16, FGFR3, HMMR, MYH11, EFHD1, SPIN2A, PLA2G4F, DSG2, FADS3, GNPTAB, RDH11, IGSF3, CD109, SLC9A7, FOXM1, PIGK, RCOR2, CEBPA, ABL2, KLF15, TNXB, ADAMTS5, PLAC9, MYO10, CEP55, TMEM120A, SERPINH1, MAGEL2, POFUT4, VAMP2, CCDC88A, KCNMB4, DBP, CADM1, RHBDL2, COPB2, TFAP2C, COL9A2, FGFR2, PLA2G7, OSTM1, JSRP1, CACNB1, GPAT3, C3orf80, CKM, ARHGAP11A, PDLIM1, SCN1B, GNL3, CLEC5A, MARCKSL1, PDK3, TMEM106B, BMP1, SLC8A3, IFIT2, CPZ, FLG, P4HA3, RAD23A, SOX17, EGLN3, TMEM132E, CUTC, ME1, CNBP, SLC25A34, MYBPC1, NCAM1, TXNIP, ZFP36, ESCO2, ARF4, FRAS1, LMAN1, COL6A3, CA4, ARSI, DGKI, SGMS2, ISYNA1, PRR11, RPN2, CCN5, MGAT5, DEPP1, MAD2L1, PI15, PPP1R13L, MYORG, DEPDC1, PTTG1, DLGAP5, TMEM92, SOST, TPX2, CRACR2B, MYH1, TMEM88, ABTB1, FKBP7, AMY2B, GPX8, LMO1, PPCDC, ARFGEF2, PHF1, TMEM181, ACD, PIF1, TPSAB1, BMP6, TXLNB, THBS2, S100A3, SCARA5, CENPA, HBA1, RAB3C, FOXO6, EXOC6, ORC6, PBK, CADM3, HRCT1, PTGFRN, TCF12, ADAM12, BMP8A, SLC39A6, GNB4, P4HB, MT2A, INHBB, SLC18B1, ITGAV, TPGS2, FANCA, GAS6, EPHX1, OSTC, ADAMTSL2, PKIB, CHN1, DBNDD1, FER1L6, PDIA4, SLC25A27, HIC1, TRH, TPO, MYBL2, ZFP36L2, BCAM, HEATR5A, HBA2, NEK2, IL18RAP, NUS1, GOLT1B, ESAM, STX11, SLC2A10, LRRC69, SDS, BRCA2, ACKR1, SRPRB, CKAP4, PIGN, CLDN5, AGT, LRRC2, BLVRB, NEDD9, MYOZ2, DNASE1L3, ANXA8L1, TRNP1, SERINC5, CNTN4, NFE2, LMCD1, CORIN, PLEKHA6, SOX7, CYP4F12, PRIMA1, CD24, PAPSS2, SPARCL1, BTNL9, KLHL41, RRAD, GPNMB, SUCO, TP53I11, ACP5, FAM111B, CLEC4G, ADAM9, HSPB1, AP3B1, YIPF5, SLC12A8, PRSS35, TUBB6, FTCDNL1, DTNA, SHANK2, SRC, DIPK1B, SLC13A5, ABLIM3, ATP6V1H, HNRNPAB, MKNK2, GADD45G, HCAR3, CEMIP, ADAMTS2, ERMN, ILKAP, FAM107A, TNS2, ANKRD23, TTC3, MEOX2, RAPGEF3, SV2C, TFRC, PARPBP, EZH1, OBSCN, COL2A1, CHPF2, HTRA3, EVPL, MYH7B, KIF20A, FBN2, IL31RA, HELLS, ADAMTS18, CSF1R, FAM47E, SORCS3, SLCO5A1, ANGPTL4, CRABP2, PYGM, E2F7, CDC20, CCNB2, MRPL19, GALNT5, GSTM5, ANLN, COL1A2, TRIP10, ID4, CCN4, SSR3, PLEK2, CRYGN, CACNG4, TFF3, KPNA2, CAV1, MMP14, HLA-E, NPW, SEMA3G, HMCN1, PPP1R1A, EGFL7, RCC2, GLT1D1, SYT7, SRPX2, ROBO4, APCDD1, MSS51, LGI4, ATP6V1B2, ZNF469, HJURP, PLA1A, KAT2A, NKX3-2, PPP1R14A, LOX, IZUMO4, NFATC1, ARSB, SLC2A4, SLC37A2, CDH23, NPHS1, CERCAM, SPC24, MAN2B1, WSCD1, BMAL2, TESC, BIRC5, DLX6, COQ10A, LILRB4, LHFPL2, NUDT10, VEGFC, RAMP3, TCEA2, LMOD1, MELK, PRR7, H3C10, STOM, FBXO44, SPTA1, PTCH1, KANK3, ADGRG1, HAS2, THBS4, BPNT2, PGM5, GIMAP6, PDLIM3, ROR1, RXRG, NRN1, PRRT2, F2R, CENPE, RAD54L, CASQ2, PLCH2, SLC30A5, MGLL, UBXN1, GALNT6, ACACB, COLEC12, IARS1, TK1, PLD1, ADAMTSL4, RBFOX1, CENPF, PPM1E, LOXL2, RAB38, CDK18, TREM2, MYO15B, KIF14, P3H1, GNS, TM4SF1, ADAMTS12, TM9SF2, SLC17A9, NOTUM, MYH7, JPH2, TCEA3, ATRN, TIGD3, TTK, SCNN1B, ARHGEF10L, DDAH2, ABCA13, GYPE, SLC25A5, SEMA3D, SNAP25, MLC1, ATP13A3, ATP10D, ARHGEF15, FAM20A, IGFBP5, GPSM2, CASZ1, PPIC, H2BC15, TRPS1, TSPAN7, TMT1A, THY1, FSTL1, SELENOW, GMFG, BIRC3, HBB, TSPAN8, LBH, MKI67, ST3GAL4, MCM10, GCOM1, TNFRSF9, EHD3, DIRAS1, P2RY2, FBLN2, KIAA1586, HIPK4, DOCK4, CDCA5, CNTNAP3, HSPA1A, DIPK1C, NMB, OPA1, COL4A1, PPP1R3C, CRHBP, SLPI, ARVCF, SIX1, DNAJC22, IL17D, SPINT1, SLC9B1, TRAM2, CTXN1, GALNT14, PRTG, ATP6V1C2, HMGCLL1, HIF1A, CD300LG, CAVIN2, KIF18B, MYOZ1, MID1, NAV3, ID2, ACBD4, CKAP2L, ACSS2, MPIG6B, P4HA2, TUBG2, PLOD2, IFITM3, HAS1, BTG2, CEACAM3, IFI27, HSD3B7, CENPW, ADAMTS15, MYO6, A4GALT, CD84, IGSF10, OGN, PLA2G5, GNG11, MMP23B, DMAP1, LRG1, CAMSAP2, OLFML1, SPESP1, NFIB, KIF23, SLC30A2, KDELR2, IHH, PCK1, XPNPEP2, SP6, ARMH4, ADH1C, CENPT, ST8SIA2, RERGL, XPR1, SHTN1, MAPK6, NOG, CD34, LHX6, AURKA, GPR27, LMOD3, SYNPO, CEMIP2, IGFBP6, PAIP2B, CYGB, SURF4, MTARC2, IL1R1, PTX3, ZDHHC9, PCLAF, EML4, FZD1, COL24A1, CTPS1, TIMP4, NHLRC3, MAP3K7CL, FHL1, PGM3, FNDC10, PLAT, TMTC3, ESPL1, BUB1B, C17orf113, COL5A2, MINAR1, ENO1, RNF144A, EEF1A2, ROBO2, TNNT3, ACLY, NTRK1, SEC23A, COPA, EXT2, JUP, DTX4, MMP9, TMEM158, TRDN, MIA3, FGF23, CHCHD10, CSTB, BCL11A, DENND2A, ENTREP2, MMP28, TMEM263, NRIP3, GAS2L3, MAMDC2, SAPCD2, INHBA, NIPA2, LRCOL1, SH3PXD2B, EPSTI1, CCNB1, PTPRR, INTU, CDC50A, SOX4, SCN4A, SMPX, NPR1, CLIC5, GOLGA3, PACC1, ZNF703, NCAPG, CFL2, DHX32, NT5DC2, SLC36A4, CACNA2D3, LRRC20, ULBP2, USHBP1, NRGN, TMEM167A, INMT, PKP2, UHRF1, SHMT2, FZD8, CDT1, SLC9B2, EGR2, RPL22L1, ADAMTS3, LOC124903372, FYRD1, SEC24D, RORC, ST8SIA1, PI16, IL33, ARRDC2, ERFE, SNX32, CYP1B1, UPK3A, VCAN, FN1, PHLDB2, APOL3, NOP53, DSCAML1, LACC1, HMGB3, ENTREP1, EMCN, DHCR24, TIMP3, KNL1, MAGED1, EPAS1, FOLR3, SCIN, ARHGAP42, TMX1, NHERF2, DPY19L1, SNTB1, COL12A1, FNDC3B, FKBP11, MACROD1, SOX18, GRN, RRBP1, LKAAEAR1, C2CD4B, CLDN23, CKAP2, TAFA5, CLEC14A, PLEKHH3, CDH2, MAPK3, SORCS2, RARS1, TRAF3, ST3GAL6, PPM1H, EPOP, OSMR, ARHGAP28, NDC80, CBX7, RGS10, PTPRU, BGLAP, CACNA1G, PITX3, ZBTB16, DIPK1A, AOC3, CORO6, RIMBP2, CKB, NXPH3, ZWILCH, COL26A1, STRIT1, VASH1, TOX2, DMPK, TSC22D3, NR1H3, IGFBP2, SLC25A45, SOD3, DOC2B, MCM4, NR1D1, COL1A1, ATP1B3, ANKRD29, RASA4, TGFBI, PTPRN, PLA2G6, TTC32, WIF1, DYRK3, GPRC5D, ATP6V0D2, EXOC3L2, NECTIN4, CDK1, FOLH1, RAD51, DDX51, TNNC2, SLC5A5, SULF2, MELTF, GRP, ADRA2C, LRRC59, SMAD7, NT5C3A, FIGNL2, PLN, GALNT1, KBTBD12, CARD10, IGSF21, SCD, C4orf54, NPY1R, CEBPD, SEC24A, SLN, NDRG2, AKR1C2, GDF11, ITGB4, GTSE1, MT1G, LYVE1, SBDS, CTSK, SYNM, GPR137B, PPIL1, PSD3, GIMAP4, GLRA3, TSPYL2, ATP1A2, CTHRC1, GPT, C2orf69, TRIQK, RHOU, MAN2A1, OAT, UBE2C, SLC39A7, SLC31A1, CAV2, RAB3IL1, WDR72, TNFSF15, SUN1, CLEC4A, GPX3, AVPR2, SEMA3A, CCL14, LRRC38, ITGA7, ITGB1, SLC26A7, FEZ2, RUFY4, ENO3, NGFR, GLB1, FAM110A, SMPD3, PPBP, LRRC17, CDCA8, MBTPS2, WWC1, CALU, NEDD4, QPCT, CLASRP, DPY19L3, TPD52L1, CDC25A, CDK5, FUCA2, CNR2, IFIT3, TRIM74, FRY, HAL, CDK6, HEXD, FZD4, ZWINT, DAPK2, MYZAP, GPR150, PIEZO2, KRT23, SRPK3, SKA3, CHST6, SLC22A1, RARS2, ADPRHL1, NPTX2, ADCY4, PHYH, DLL1, PNOC, RAMP2, MAPRE3, GJB2, ULBP3, FOXC1, SIPA1L2, LRRC15, ACBD3, MEOX1, AGAP1, SPCS3, CFD, RBP7, IMPA2, TULP4, MYOCD, CNR1, SYNPO2, SVEP1, PECAM1, ADSS1, FRRS1, ITGA2, SLC25A42, FOSL2, SPARC, MYBPC2, P3H4, COL5A1, TROAP, AURKB, CGREF1, GPIHBP1, LAMP3, CSMD2, SLC38A5, CNKSR1, PNMA2, FFAR2, FKBP14, CHM, B4GALNT3, PALMD, PRORP, CLSPN, CDC42EP4, UGP2, BCAT1, PANX3, ZDHHC20, DES, POLQ, C19orf38, RAB17, GFPT1, ORC1, RAB27B, MYO3A, SPATA22, NIPA1, HRH4, EGR1, SLC7A10, PDLIM2, DEUP1, WIPF3, PTGFR, ITGA3, PPP1R16B, THOP1, HPN, C17orf114, PLCXD3, MFAP2, SPRING1, AKR1C3, GM2A

Column: 41413_2023_311_MOESM3_ESM.xlsx-Table_S8-Supplementary_Table_8_FD_signature_genes_human; 41413_2023_311_MOESM3_ESM.xlsx-Table_S8-Unnamed_1
Genes (189): SIGLEC15, TRPA1, COL1A2, DSG1, COL5A2, FCRLB, CSTA, SLC37A2, SULT2B1, IL38, NOL4, FA2H, BDKRB1, MYH14, LYPD3, SEC14L4, FBP2, ACER1, LY6G6C, CA12, EPHX4, SLC9B1, SYT13, BARX2, SLC6A19, SHTN1, CBS, ADAMTS4, CTSK, MMP13, LRRC55, GRHL1, DKKL1, CPZ, SPINK5, PERP, ITGAV, FMO4, TLX1, DCSTAMP, KCNK10, C11orf87, SLC13A3, SFRP4, KLK5, GALNT5, PGBD5, FLG, KLK7, S100A14, KRT1, GXYLT2, CREB3L1, DRD4, DSC1, RAG2, SOX11, DMP1, GNMT, CNDP1, PRSS35, CTXND1, KLC3, OCSTAMP, KRTAP27-1, KRTDAP, AQP5, FETUB, RNASE2, KRT5, WNT7B, TIMP1, DMKN, LTK, PLA2G2F, HTR1B, LINGO3, RIPK4, BRINP3, COL6A2, COX6A2, SDR16C5, KRT79, SPOCK1, KPRP, TUBB6, HAS2, ABCA12, FAM25G, PRLR, CHIT1, COL5A1, COL12A1, DAPL1, GRHL2, COL6A1, MFAP2, CREB3L3, KIF26B, CST6, RNF39, CTLA4, TIGIT, MMP14, BSPRY, CALML5, DUSP4, ELOVL3, CA4, SCEL, FAT3, GABRB3, KRT24, TACSTD2, GAL, CDCP1, KPLCE, COL1A1, CYSRT1, ASB11, ARFGEF3, VPREB1, CKB, DSG3, CCL11, CGREF1, DRC7, SERPINB7, AQP3, BDH1, DUSP26, MYOZ2, SAPCD1, BCAN, CKMT2, MRGPRX4, POF1B, CTHRC1, COL6A3, LCE5A, KRT15, CCR6, ZNF469, PTGS2, TNN, HAPLN4, AP1M2, CASP14, NCCRP1, CIDEA, PKP1, SPRR4, ALDH1L2, IGSF11, MST1R, NYAP2, KRT10, SERPINB6, C5orf46, SPP1, TMEM54, MAL2, CCDC116, OSBPL10, CDH1, SERPINB5, LIF, LGALS7B, KCNH2, C1QTNF6, SLC18A1, IL36RN, COX8C, KLK10, SLC9B2, SCN1A, SERPIND1, APLN, FNDC5, PLEKHG4, ATP6V0D2, MB, COL11A1, ANO9, GSG1L, ODAPH, KRT14, KLHL38, IL10
